Gene lists read by software from the paper's tables and supplementary files (Rummagene). Names were converted to human gene symbols, whatever the organism studied; row order is not kept.

Genes (13): ADAMTS9 CDKAL1 HHEX IGF2BP2 JAZF1 KCNJ11 KCNQ1 NOTCH2 PPARG SLC30A8 TCF7L2 THADA WFS1
Column: v1.xml-Table_1-Unnamed_2; v1.xml-Table_3-Unnamed_0

Paper: PMC4332884
